Paper: PMC11679694
Gene lists read by software from the paper's tables and supplementary files (Rummagene). Names were converted to human gene symbols, whatever the organism studied; row order is not kept.

Column: sensors-24-08041.nxml-Table_6-Station
Genes (6): DENND2B MMP11 CD82 ST7 SDCBP CRYBG1
